Gene lists read by software from the paper's tables and supplementary files (Rummagene). Names were converted to human gene symbols, whatever the organism studied; row order is not kept.

Genes (94): TAPBP, CD59, HSPA1B, OASL, NXT2, NFKBIB, TPM3, MZT1, NFE2, ISG15, NDUFA2, CCNB1IP1, SELENOW, GXYLT1, TSC22D3, RAB5C, DAZAP2, SPOPL, GLO1, TNFRSF12A, COL9A3, PIP4K2A, KCTD5, TIMP2, DYNC1H1, TMED10, SLC39A7, TRMT61A, C4A, LMLN, SCML2, CHERP, PAN2, PDCD4, YDJC, TRIR, CASC3, NPTX1, MEOX1, NGRN, PEG10, LANCL1, CD83, OLR1, SCG5, CLVS1, DIO2, NSF, ORAI3, CARD10, HSPA1A, TNS2, PDRG1, S100A16, HSPA1L, H3-3A, H2AJ, SPINK4, ASPH, CDK6, CBX5, RHPN1, NKD2, RNPEP, EFEMP1, SLC12A8, PRKAR2A, UPF1, PDIA6, LIFR, STEAP4, SPCS1, LOC124900467, SUCO, LPL, BAG3, C1QTNF6, MCAM, HSPH1, AFG2B, PDGFA, PNRC2, G3BP2, EFNA1, C4B, ATP2B4, MORN2, TSPAN13, EIF4A3, KIF1C, LAMP1, KCNK3, SLC25A30, DNAJB1
Column: 13059_2014_551_MOESM3_ESM.xls-Sig_change_all__10_tsv-Additional_file_3_List_of_genes_with_signficant_expression_changes_in_any_of_the_KD_conditions

Genes (94): NGRN, AFG2B, RBM8A, GXYLT1, CASC3, S100A16, CLVS1, NKD2, PNRC2, OLR1, TSPAN13, EIF4A3, PAN2, PDIA6, CD59, SPINK4, TNFRSF12A, H3-3A, NSF, PDRG1, STEAP4, DNAJB1, SELENOW, SPCS1, LPL, TIMP2, ASPH, HSPA1A, GLO1, DIO2, EFEMP1, LMLN, NPTX1, HSPA1L, HSPH1, DAZAP2, SCG5, KCTD5, LANCL1, CHERP, TRIR, RHPN1, TRMT61A, TAPBP, MCAM, PDCD4, CD83, CBX5, TNS2, PRKAR2A, CARD10, NFE2, YDJC, SLC12A8, MEOX1, PDGFA, NDUFA2, OASL, CDK6, SUCO, C4A, PIP4K2A, H2AJ, C1QTNF6, NXT2, RNPEP, HSPA1B, NFKBIB, SCML2, SPOPL, EFNA1, ISG15, C4B, ATP2B4, TSC22D3, CCNB1IP1, UPF1, DYNC1H1, KIF1C, TMED10, COL9A3, LAMP1, LIFR, ORAI3, MORN2, PEG10, G3BP2, KCNK3, BAG3, TPM3, SLC39A7, MZT1, SLC25A30, RAB5C
Column: 13059_2014_551_MOESM3_ESM.xls-Sig_change_all__10_tsv-Unnamed_1

Genes (43): MZT1, NGRN, HNRNPH1, PTBP1, SAP18, MBNL2, CCNG1, SRSF12, PNN, RBFOX2, BAG3, MBNL1, RNPS1, SRSF3, SRSF5, SRSF11, GAPDH, SRSF9, PTBP2, SLC39A7, DNM2, SRSF10, UPF1, SLK, DDX47, RAB5C, SRSF1, SRSF4, EFEMP1, SMG6, EIF4A3, HNRNPLL, SF3B5, CBFB, PAN2, SRSF8, GRSF1, MYC, TOMM6, SRSF2, SRSF7, SRSF6, KIF3B
Column: 13059_2014_551_MOESM14_ESM.xls-Sheet1-Additional_file_14_List_of_qPCR_primers

Genes (243): FUS, DDX23, SUGP2, ZNF326, TIA1, CDC40, POLR2G, ZRANB2, CCAR1, CELF1, MBNL1, SYNCRIP, SNRNP70, PRPF8, ZRSR2, SF3A2, SNRPF, NOL3, C1QBP, PCF11, SF3B5, RBM4, RBMX, WTAP, SNRNP35, POLR2J, U2AF1L4, ARL6IP4, HNRNPF, HNRNPLL, LSM2, CLASRP, MBNL3, WBP11, POLR2K, SNRPD2, SRSF12, PAPOLA, UPF3B, SF3B2, SCAF1, SNRPA1, AKAP17A, SUPT6H, SRSF9, CWC22, SRSF5, PDCD7, SRSF4, POLR2A, RNPS1, SNU13, U2AF1, SNRNP200, SNRPB, SCAF8, JMJD6, POLR2C, LSM6, CPSF2, BCAS2, RBM20, MAGOHB, NONO, PUF60, MAGOH, DHX15, SRSF11, CSTF1, SRSF2, SRPK1, AHNAK, PCBP1, DDX47, SF3A3, PPIG, SRSF7, SFPQ, DDX5, THOC6, PTBP2, HSPA8, RBMXL1, CELF3, CPSF1, NUDT21, SCAF11, DHX8, THRAP3, CPSF7, RP9, PRPF40B, CELF6, SNRPD1, HNRNPH1, CPSF3, SNRNP25, SRSF6, HNRNPA3, SUGP1, THOC1, DDX39B, RBM10, SNRPD3, POLR2L, SNRNP27, RBM28, POLR2H, LGALS3, HNRNPA1L2, HNRNPK, SREK1, SRRM4, CSTF2, SAP18, SNRPA, HNRNPL, HNRNPU, TRA2B, HNRNPC, LSM4, PRPF38B, CLP1, HNRNPA2B1, PRPF39, MPHOSPH10, PRPF18, NCBP2, HNRNPH2, POLR2B, PRPF3, RBM17, KHSRP, PHF5A, SRSF3, ZCRB1, THOC2, POLR2I, PPP1R9B, IWS1, EFTUD2, DDX46, RSRC1, SNRNP40, CASC3, THOC7, PABPN1, SNRPG, SNRPN, PCBP2, LUC7L3, PPARGC1A, HNRNPCL1, TTF2, LSM7, DNAJC8, DHX9, RBM15B, POLR2E, PRP4K, ACIN1, RRAGC, RBFOX1, MBNL2, CIRSR, SRSF8, SCNM1, PPAN, CELF4, LSM10, PTBP1, SRRM1, CTNNBL1, QKI, CLK3, HNRNPA0, CLK1, HNRNPUL1, USP39, RBFOX2, TXNL4A, SF3A1, CDK12, RBFOX3, SON, THOC5, HNRNPD, ZNF638, HNRNPM, HNRNPR, SNRNP48, DHX16, SRSF1, THOC3, PRPF6, CLK2, RBM38, RBM39, GTF2F2, CSTF3, SRSF10, GTF2F1, ZMAT5, SNRPB2, SF3B1, IVNS1ABP, FASTK, PRPF4, SF3B3, SMNDC1, SF3B4, PPP2R1A, RBM4B, RBM8A, POLR2F, LSM1, PRPF38A, SNRPE, PPP4R2, SRPK2, PPP2CA, POLR2D, U2AF2, SMC1A, PPP1R8, HNRNPH3, CD2BP2, NCBP1, HNRNPA1, VIRMA, CLK4, RBM5, DHX38, RBM25, ESRP2, SREK1IP1, RNPC3, LSM5, YBX1, PRPF40A, TARDBP, PQBP1, TXNL4B
Column: 13059_2014_551_MOESM15_ESM.xls-Sheet1-Additional_file_15_Expression_changes_for_splicing_factors_from_mRNAseq_data

Genes (50): RPL22L1, HERC4, ACSL4, SDHA, CHD2, SMARCD1, DCTN1, PSMD2, AFG2B, KPNA1, LIMCH1, GALE, SHARPIN, METTL6, SACM1L, H2BC11, NDUFAF5, ESYT2, TAF1C, PRKDC, MCTS1, TPCN1, RAB4A, MRPL3, CENPH, HNRNPR, DDX27, GLRX3, TATDN2, BAG6, ATL2, CCNT2, TXNL4A, SMARCC1, RRN3, SFXN4, MCM3AP, HNRNPDL, DRAM2, RLIG1, OPA1, RBM15, SMARCB1, INF2, POLDIP3, BCAR1, CUTC, SRSF2, DNM2, NLE1
Column: 13059_2014_551_MOESM8_ESM.xls-Sheet1-Additional_file_8_RT-PCR_primers_for_validation_of_alternative_splicing

Genes (193): IPO9, PCED1A, QSOX1, ARRDC1, SAMD4B, NGRN, GTPBP2, IRF2BP2, PAFAH1B3, CDC16, MPDU1, SLC25A37, POLR2C, RBM3, TMSB4X, PBXIP1, DECR2, GNL3, TNPO2, SMG5, TRMT2A, MRFAP1, NCK1, SEC16A, MAEA, PARP10, DIS3, RAB27A, RAB24, NDOR1, GLT8D1, EZH2, MSH5, ATXN2L, COL9A3, DENND4B, TAF1C, ZDHHC8, SUN1, VPS9D1, SREBF1, USP21, NARS1, EDC4, CNTROB, CCNG1, REEP4, PIEZO1, APBB3, NUP205, MIER1, EIF3J, GATD1, HGS, RTL8C, PPP1R16A, ISCU, POMGNT1, CLK2, NOP56, HNRNPM, SLC37A4, PTGES2, HSF4, IDH3G, SNRNP27, PHPT1, DDT, RPS27, FANCL, TMEM33, RPL10A, SLC33A2, PSMC3IP, DHRS4L2, IMPA2, NAE1, CIRBP, KAT5, GGCX, KLHDC2, ACAA1, DDX39A, NSMCE4A, RBM17, SLC3A2, PLEKHJ1, CCNT2, PC, DDX55, TRIM41, TTC9C, TNFRSF10B, INPPL1, SLC52A2, WDR77, TPCN1, NDUFS8, ANKRD49, PHKG2, ZNF740, SKIC2, UBE2T, PMPCB, H2AX, SPAG5, CLK1, PCGF1, SLC25A39, PRP4K, PAN2, MAGED1, GABRE, NUP85, LRRC37A2, MAN2C1, SPINDOC, ADSS1, AAAS, MAST2, AURKAIP1, PIGO, EIF3F, C8orf33, AACS, ZBTB35, BET1, GIGYF1, EWSR1, NUCLEOLIN, BCKDK, RBM5, CENPV, ERBIN, ARFGAP1, SAFB2, CAVIN3, ADAR, NELFCD, COASY, TINF2, YBX3, GOLGA5, RFX5, SRR, KYNU, BTBD3, MUC1, PLEKHM2, MARCHF6, ADH5, CD59, QTRT1, FOS, PCID2, MUS81, GPAA1, XPOT, DXO, ATRX, HES4, HNRNPDL, SLC39A13, HLA-A, NIPBL, RPL10, MRPL52, PEX16, RNF123, GBA2, PARP2, SF3B1, TROAP, COL7A1, SRSF5, CCDC107, ILF3, TGFBR1, NCAPG2, MSLN, RECQL4, FAM234B, RTN4, DCXR, PAXX, DNAJB12, KIF18B, SAT1, QKI, ADARB1, DDIT4, ZNF276, AURKB
Column: 13059_2014_551_MOESM21_ESM.xls-IR_MISO_Diff_minus_bed_infos_tx-Unnamed_3

Genes (194): PC, PIEZO1, TTC9C, CCNG1, GNL3, MUC1, POLR2C, HSF4, DDT, KIF18B, COL9A3, ATRX, RPL10A, MSLN, FOS, SLC3A2, SEC16A, PLEKHM2, NUP85, GBA2, SPAG5, ARFGAP1, GATD1, RAB27A, SAFB2, NCAPG2, ERBIN, PHKG2, PRP4K, NELFCD, PCID2, NOP56, FAM234B, PLEKHJ1, POMGNT1, TNFRSF10B, TINF2, ATXN2L, SAT1, SRR, DDX39A, HNRNPDL, TRMT2A, BTBD3, PIGO, RAB24, PPP1R16A, RBM8A, BCKDK, AURKB, AAAS, TRIM41, COASY, SPINDOC, RECQL4, MAEA, CD59, RPS27, USP21, ANKRD49, PAN2, PCED1A, WDR77, MAGED1, DENND4B, GPAA1, PTGES2, NIPBL, NUP205, CLK1, EIF3J, SF3B1, NSMCE4A, CAVIN3, MSH5, MPDU1, SMG5, EWSR1, SLC37A4, PMPCB, TGFBR1, RBM17, GIGYF1, EIF3F, IPO9, TMSB4X, NGRN, HGS, NCK1, C8orf33, PSMC3IP, IRF2BP2, CLK2, PAXX, ADSS1, CENPV, ADH5, TROAP, DECR2, QTRT1, ISCU, AACS, CIRBP, SLC25A39, SAMD4B, EZH2, TPCN1, CNTROB, ADAR, ZBTB35, AURKAIP1, GLT8D1, PBXIP1, SLC33A2, MAN2C1, BET1, RTN4, PHPT1, HES4, DDIT4, PEX16, NDOR1, TMEM33, ILF3, RFX5, APBB3, NARS1, FANCL, DDX55, KYNU, EDC4, DXO, COL7A1, ZNF276, PARP10, SUN1, DHRS4L2, RPL10, MIER1, DNAJB12, ARRDC1, IDH3G, GGCX, TAF1C, HLA-A, SRSF5, LRRC37A2, ACAA1, ADARB1, NAE1, GTPBP2, TBCE, YBX3, KLHDC2, SKIC2, UBE2T, ZDHHC8, TNPO2, SREBF1, PARP2, NUCLEOLIN, RNF123, CCNT2, SLC39A13, KAT5, MUS81, H2AX, RBM5, PCGF1, DCXR, RBM3, CCDC107, QKI, CDC16, SNRNP27, IMPA2, XPOT, MAST2, INPPL1, GOLGA5, GABRE, PAFAH1B3, SLC52A2, MRPL52, DIS3, HNRNPM, NDUFS8, ZNF740, QSOX1, MRFAP1, SLC25A37, REEP4, RTL8C, VPS9D1
Column: 13059_2014_551_MOESM21_ESM.xls-IR_MISO_Diff_minus_bed_infos_tx-Unnamed_4

Genes (666): ACP1, SENP6, SRGAP2B, MFN2, R3HDM1, SHARPIN, MTHFD2, NDUFAF5, PCGF6, NR2C1, ELAC2, ITGA6, SPCS2, MTFP1, DPP7, NUP98, MPRIP, ZC3H18, TFCP2, MB, HSD17B10, MBD1, SMPD4, TMA16, UBE4B, PDE10A, OMA1, UBE2D3, REEP4, GOLGA2, SCHIP1, SPG21, CSNK1E, AP2M1, JADE2, HNRNPH1, KIF20A, TNFRSF1A, MRPS18A, FAM120A, ZDHHC7, FARSB, TFB2M, ATP13A3, DPH7, BOD1, SETD5, ARMCX6, RBM42, PAM, SCAP, MCTS1, NOL6, ARFIP1, MSL3, UBQLN1, TJAP1, MARK3, UQCC1, ACYP1, HDAC10, PSPH, RBM5, PSIP1, NQO2, AK6, SLC41A3, CBFB, PEX19, GMPR2, ANAPC11, HSF4, TRAPPC13, PRPF19, ITGAE, PICALM, EXOC7, NSUN4, IMPA2, VAMP8, CLSTN1, CCAR1, BIN1, PRXL2C, BAG6, TTC1, MAN2C1, RAPGEF1, RNF138, HNRNPA2B1, DDX27, AFTPH, ZMYM5, NOP58, HTRA2, ATXN2, PACS1, ECT2, SH3GLB2, ARRB2, ZDHHC5, UBXN4, HUWE1, FASTKD4, HAUS2, DDX39A, POGZ, USO1, SHC1, PLEKHA1, PLAA, EIF4A2, UBE2R2, SDHB, HDDC2, BNIP2, ZC3H11A, PTPRS, STX8, SLC9B2, DUS2, MYCBP, MRPL20, MTMR2, GART, CAPZA2, PPP1CB, SURF2, ATP2B1, NLE1, TARBP2, KIAA0586, MYO1B, EI24, CNOT2, ALKBH3, CPSF4, CLK1, GOLGA4, C1orf52, DNAJC11, SACM1L, RCE1, TCTN3, VPS52, INO80E, AOPEP, MAPKAPK2, ZMYND11, TANGO2, HNRNPR, DNM1L, PABPC1L, HAGH, RABEP1, VCPKMT, METTL6, PLA2G4A, CDC25C, RBIS, ARHGAP12, SHMT1, ULK3, BPNT1, ROBO1, DNAJC5, UBE2J2, HMMR, TSR3, TENT2, IQCB1, ALDH3B1, LAMTOR3, QTRT1, C5orf22, PPP1R2, KAT5, EXO1, IPO9, CKAP2, ENTREP3, STK39, PITRM1, WDR46, RLIG1, LRIF1, GFUS, NEXN, AARSD1, CTBS, UBAC2, PRPF39, SERPINE2, ACTL6A, RAP1A, EME1, MRPL48, RNF34, MPDU1, NT5C3A, ATP13A1, LPCAT1, UCKL1, RECQL4, DHRS3, JMJD8, CASP9, ZWINT, NAP1L4, CYBRD1, RPP21, MCM4, USP15, URI1, DHFR, MIX23, CD47, TRPT1, TIMM8B, EIF2S3, ZBTB35, APTX, MITD1, HERC4, SMAD2, DNM2, PRUNE1, TPCN1, ITGAV, CDC42BPB, TEAD1, CHID1, BCAR1, DONSON, TRIP12, CHURC1, EIF4B, SDR39U1, CCT8, IMMP1L, NABP2, GALE, PEX5, KLC1, DDX11, MRPL30, NKIRAS2, TJP1, ASAP1, PARPBP, THAP12, PPP3CB, ESD, SAT1, ITGB1BP1, TCF3, MACROD1, CHMP7, GTPBP4, RHBDD2, OSBPL9, CENPN, XPNPEP1, EHBP1, SPIRE1, MYL6, TCERG1, COL7A1, ZNF195, ANKRD11, EIF5B, NAA25, CEP43, IFNGR1, DCUN1D5, DDIAS, KATNA1, RAD23A, MAPK9, MEMO1, FAM76B, FAM13B, BAG2, RCOR3, PLXND1, ABLIM1, MAP3K7, RBL2, CLASRP, SNX17, COBL, HCFC1R1, PKP4, PPP4C, SEPTIN6, SSH3, CDKN3, GK, MED14, AURKB, RLIM, HNRNPLL, ZNF317, TSR1, INIP, EIF3E, HSPBP1, ADD3, MACF1, ATG5, SMARCC1, SRRM1, ADAM10, ADGRE5, PPP6R2, DOCK5, RHOA, ENAH, DIMT1, LRRC42, LTBP4, PSMD2, RBM27, TXNL4A, SUGP2, EIPR1, KIF2C, DEPDC1, TOP2B, TPRA1, PDXDC1, XPA, PPP2R5C, ATG3, MRPL1, NUP133, UPP1, GPR137, PPAN, DNAJC19, SPTAN1, PRORP, AZIN1, NAE1, MBNL1, UPF3B, MRPL22, RPS9, LRR1, LRCH3, HDIP1, NUMB, MAP4, ATP6V0A1, CEP152, MLLT1, MOB4, UCP2, CUTC, STAU1, SMG5, EML2, BUB3, KHDC4, ARAP1, DDX42, GPCPD1, PAN2, CSTPP1, HNRNPUL2, DMKN, CEP78, NUP62CL, EHMT2, KIAA1191, DCTN1, PDIA5, METTL26, GPS2, ATL2, RPP30, KYNU, MPHOSPH9, CENPU, MARCHF6, HRAS, INTS11, HPRT1, ARMC6, SPEN, TATDN2, ATP5F1B, ABI2, NCS1, ZNF384, SEC31A, PSAP, FAM219B, CLPTM1, CENPH, PRMT5, MTSS2, PPIL3, PTBP2, SPIN1, NCOR2, TOMM34, NUMA1, RPP14, TPD52L1, CALD1, PTDSS1, BZW2, TMEM135, AP2B1, NTMT1, OASL, CNIH4, P2RX5, IFI27L1, SRSF2, CDV3, BUB1B, CSAD, EIF2D, CDCA3, NT5DC2, PHLDB2, CIAO2A, EFEMP1, NDUFAF4, CLTCL1, EHMT1, PLS3, GMPS, STYXL1, SEPTIN7, CHORDC1, ACBD5, MIA2, CARS1, SUPT20H, SH3D19, GLYR1, MRPL33, SPOPL, SMARCD1, SSBP3, MAGOHB, CYRIB, ANKLE2, ING3, MELK, SUN1, DDX56, RIPK2, HPS1, CIAPIN1, UBXN6, SLC9D1, ENOSF1, ZNF207, NUBP2, MYO1E, SCYL1, BCAS2, DDB2, PIR, OCRL, MTERF4, ALCAM, FIP1L1, NIPA2, WRAP73, SFXN4, YIF1B, RAI14, PRKDC, PPP6C, TATDN1, WIPI2, TMEM179B, CSNK1D, DGCR6L, MMAB, PPP1R12A, ANXA7, PMM2, PGM2, SMC1A, DGUOK, ACSL4, UIMC1, PRMT7, SLC22A3, EPB41L2, AKIP1, UBE2K, NUP62, ASL, CRYZ, PML, DMTF1, RFWD3, MYNN, MLX, CPNE7, LAMP2, CNOT4, TBC1D31, ESCO2, DBF4B, ZNF76, SDHA, PARVA, VPS26A, ADAM9, UMPS, ERCC3, NCOR1, GATD1, SAAL1, NSL1, SUPT5H, DDX31, DNAJC8, TMEM141, PRKRA, TRIM33, AQP3, PXDN, XPO6, ACOT9, GFM2, VTI1B, CRIM1, FKBP7, PPHLN1, TM9SF4, SAP30L, PABPC4, WNK1, PIMREG, GUSB, ESYT2, FASTKD1, STARD3, ANGEL2, POLDIP3, DKC1, SNX14, CNOT8, GORASP2, PON2, PKN2, PRPF40A, WHR1, POLE2, CMAS, XRCC6, SPATS2, NASP, NSMF, FAM193B, ABCA5, CNTRL, USP47, ADAM15, EMG1, ACADM, SMYD3, USF2, NUP155, SPPL2A, POLQ, INF2, TBC1D23, ZNF783, RASIP1, RPRD1A, GGA1, MPV17, FANCD2, TMEM18, ANAPC7, CIAO1, MKNK1, SKA2, DCAF6, SAP30BP, SCML2, GTF2H2C, EFCAB14, TYW3, TRMU, HYOU1, OPA1, DDX18, IL17RC, CTBP2, RBM23, PCM1, RWDD1, SLC38A2, RPS6KB2, CDK10, QDPR, SYNC, UPF1, SRD5A1, RBBP6, PAK2, SNRPA1, CENPF, NETO2, NOL8, IDI1, MRPS30, SBDS, GLT8D2, TM2D3, UPF3A, FZD6, RFX5, TMEM161B, SMARCA5, ZDHHC20, MRPL3, MRPL38, KPNA1, OSTC, LSM14B, EIF3B, TRA2A, ODF2L, GRAMD1A, ATXN2L, RBBP7, STK16, FANCI, NELFCD, EXOSC8, HAUS7, NDRG1, SUV39H2, LMO7, RAB18, CCDC25, HAUS4, RNF14, RRN3, SAT2, GLRX3, TSEN15, FBXO4, BCL2L12, RSL1D1, RNF121, FLAD1, ERBIN, HMGXB4, GOLGA8A, TMEM11, STK26, SERGEF, RPUSD3
Column: 13059_2014_551_MOESM10_ESM.xls-MISO103-Diff_Union3_tsv-Unnamed_3

Genes (674): ERBIN, DDB2, MAN2C1, MPV17, GORASP2, UIMC1, MKNK1, ROBO1, LRRC42, STK16, FAM13B, WDR46, BPNT1, AURKB, IDI1, CD47, NCOR2, IQCB1, PTPRS, MOB4, CALD1, TMA16, FZD6, LTBP4, CDV3, SRRM1, EML2, KYNU, MRPL22, NAP1L4, CENPU, HDIP1, VPS26A, CSNK1E, MB, TMEM179B, OMA1, KPNA1, ZC3H18, RLIG1, POLE2, HCFC1R1, EXO1, TATDN1, C5orf22, GPS2, STAU1, EIF4B, ZWINT, HAUS2, UCP2, GATD1, OCRL, HTRA2, ADAM15, MEMO1, PRUNE1, OSTC, EIPR1, MED14, SPPL2A, PKP4, SRGAP2B, GUSB, EIF3E, UBAC2, BUB1B, AKIP1, ITGB1BP1, AOPEP, GART, EIF3B, TMCO1, ABLIM1, TRAPPC13, GTPBP4, SHMT1, FANCD2, DNM1L, CRYZ, ACOT9, PRXL2C, SACM1L, RAP1A, MCTS1, CENPF, TSR1, DUS2, SPTAN1, UBE2R2, SLC9D1, PPP6R2, NSL1, TM2D3, GPCPD1, SPCS2, TPCN1, USF2, SRD5A1, URI1, KATNA1, ITGAE, ABI2, SAP30L, PAN2, KAT5, ESYT2, DDX27, LSM14B, XPNPEP1, MIA2, MTFP1, DGCR6L, ANKRD11, CNIH4, TXNL4A, SH3D19, HAUS7, TBC1D23, GFUS, TARBP2, MYCBP, DDIAS, RBM23, MRPL20, SNX14, WRAP73, DDX56, EXOC7, CDK10, ESD, ACYP1, FAM219B, USP47, DMKN, KIF20A, TBCE, APTX, HSD17B10, SMG5, PCM1, PRKDC, TMEM141, SPG21, HNRNPDL, SPATS2, DBF4B, NUP98, YIF1B, PAM, STX8, HNRNPLL, THAP12, PICALM, TRMU, SAT2, KHDC4, RAI14, BCAR1, HRAS, ERCC3, XPA, CTBS, SSH3, ANGEL2, DCAF6, STARD3, DDX42, NAA25, DKC1, OSBPL9, SUGP2, ARFIP1, USP15, MRPS30, REEP4, TPRA1, PLA2G4A, TOMM34, UBE2D3, FASTKD4, RCOR3, CIAPIN1, NOL8, NUP62, SALL1, MYO1B, HNRNPUL2, DMTF1, PPP2R5C, MACROD1, ARRB2, VPS52, CSAD, NIPA2, EIF5B, EIF2S3, ARMC6, RNF138, PDXDC1, RPS9, CDC25C, CDKN3, CRIM1, UBQLN1, ZDHHC7, SMAD2, ENTREP3, RSL1D1, CSTPP1, GOLGA4, LAMP2, GGA1, TMEM161B, LAMTOR3, ITGAV, PXDN, RRN3, SCAP, NCAPG2, MPRIP, IFI27L1, CLSTN1, ATL2, EIF2D, RBM42, EFCAB14, ARMCX6, TMEM18, FAM120A, UPF1, MTMR2, TPD52L1, SPIRE1, RNF121, PML, LRIF1, NELFCD, ZNF195, FAM193B, DIMT1, IPO9, TSLIG3A, ECT2, CNOT4, IMPA2, SLC38A2, DDX39A, MYO1E, TIMM8B, CARS1, UBXN4, TAF9, CENPH, USO1, XPO6, MBD1, CDC42BPB, TRPT1, STK39, OPA1, ELAC2, ALDH3B1, NLE1, PPP6C, LSM14A, FIP1L1, DNAJC19, PARPBP, TCTN3, PHLDB2, SLC22A3, RBIS, SENP6, POLDIP3, ADD3, SCYL1, JMJD8, HNRNPR, PTBP2, TCF3, TJAP1, DNAJC11, METTL6, QTRT1, GLYR1, C1orf52, MYL6, CYRIB, PON2, EFEMP1, ABCA5, FBXO4, MMAB, ADAM9, ZNF76, KIAA1191, SNX17, RPP14, HUWE1, NKIRAS2, ATG5, SPIN1, COL7A1, RASIP1, GPR137, WIPI2, DDX18, AZIN1, GOLGA8A, NSMF, PRORP, ACADM, EHMT1, PDE10A, SKA2, SERGEF, CAPZA2, EGLN2, CEP152, CYBRD1, DONSON, BOD1, BIN1, HMMR, PRMT5, BCAS2, HAUS4, EMG1, ALKBH3, SUPT20H, RPRD1A, SMARCC1, SPOPL, MAP4, SRSF2, PPHLN1, RECQL4, HPRT1, JADE2, VTI1B, HYOU1, CCDC25, NR2C1, NCOR1, CEP78, KIF2C, ZNF783, PRPF19, CCT8, SAP30BP, TEAD1, SAAL1, TATDN2, TTC1, CEP43, SFXN4, ANXA7, PPP1R2, PEX5, PSMD2, EHBP1, PLXND1, BCL2L12, PLS3, PAK2, CLPTM1, MTERF4, DOCK5, HNRNPH1, PPP3CB, NAE1, ACTL6A, NCS1, HNRNPA2B1, PPP1R12A, CDCA3, RABEP1, ANAPC11, EHMT2, SUN1, DPH7, TMEM135, NTMT1, NABP2, SMC1A, UMPS, PABPC1L, CNTRL, NETO2, PACS1, DEPDC1, MAGOHB, DNAJC5, INF2, SNRPA1, NSUN4, RPP30, ACACA, IL17RC, RNF34, MLX, SMARCA5, SH3GLB2, UCKL1, COBL, CHID1, SHC1, ATXN2L, ZC3H11A, PLEKHA1, ENOSF1, SMIM7, BNIP2, SBDS, NUP133, BAG2, TMEM11, TRIM33, NSRP1, MPHOSPH9, ODF2L, ULK3, DCUN1D5, AQP3, PRMT7, AFTPH, ATP13A1, MAPK9, INTS11, MFN2, EI24, MELK, ATG3, FARSB, DHRS3, AP2M1, PMM2, UBXN6, SPEN, P2RX5, CHMP7, GLT8D2, SDHB, DNAJC8, NDUFAF5, TSR3, PPP1CB, METTL26, ACP1, NUP62CL, DDX11, TSEN15, NUP155, EPB41L2, CPSF4, SLC41A3, UPF3B, EIF4A2, CNOT2, CBFB, STYXL1, UBE4B, SCHIP1, ALCAM, TNFRSF1A, PSPH, PPIL3, UQCC1, FLAD1, CNOT8, PPAN, CASP9, CENPN, TJP1, NOL6, DPP7, BZW2, NUMA1, EXOSC8, VAMP8, CLASRP, MBNL1, ESCO2, INIP, NOP58, MAP3K7, PSAP, RAB18, PKN2, RHBDD2, DDX31, MRPL48, DCTN1, NT5C3A, RPUSD3, KLC1, PGM2, VCPKMT, FAM76B, WHR1, IFNGR1, LRR1, CHURC1, INO80E, PRPF39, UBE2K, CHORDC1, CUTC, PEX19, PCGF6, GMPR2, FKBP7, SMYD3, MACF1, LPCAT1, MRPL33, MYNN, GLRX3, FANCI, SURF2, CSNK1D, MRPL38, OXR1, NDRG1, RBBP6, GK, KIAA0586, HPS1, PTDSS1, TANGO2, OASL, ZBTB35, DNM2, NEXN, CLK1, ZNF384, DHFR, LRCH3, RBBP7, TBC1D31, ASL, UPF3A, SUPT5H, MIX23, NT5DC2, ZMYM5, HSPBP1, ZNF207, ADAM10, CMAS, MCM4, RWDD1, SHARPIN, TOP2B, RBM5, SYNC, TFB2M, R3HDM1, HDAC10, NDUFAF4, IMMP1L, GFM2, TM9SF4, SLC9B2, ATP6V0A1, NUMB, GRAMD1A, NASP, SERPINE2, PPP4C, PABPC4, AP2B1, NUBP2, RFWD3, ATP5F1B, SUV39H2, RAD23A, HAGH, HMGB4, PDIA5, RHOA, RLIM, SAT1, MARK3, MSL3, TENT2, ACBD5, SSBP3, ANAPC7, ITGA6, UBE2J2, ATXN2, ASAP1, MTHFD2, GTF2H2C, TRA2A, CTBP2, ATP2B1, TYW3, SDR39U1, PLAA, RBM27, MITD1, SMPD4, ACSL4, MPDU1, CPNE7, SETD5, ZDHHC5, WNK1, POGZ, ENAH, DGUOK, CKAP2, MLLT1, BUB3, TCERG1, PIR, UPP1, EME1, RAPGEF1, PSIP1, SEC31A, HDDC2, CIAO1, CLTCL1, TRIP12, FASTKD1, ATP13A3, MRPL1, MRPL3, RCE1, PARVA, PITRM1, MRPS18A, LMO7, RFX5, MTSS2, TFCP2, ANKLE2, BAG6, RIPK2, PRKRA, RBL2, SDHA, SMARCD1, RPS6KB2, STK26, SCML2, NQO2, ZNF317, ARHGAP12, HSF4, GALE, PIMREG, POLQ, PRPF40A, XRCC6, RNF14, ING3, ARAP1, HERC4, HAGHL, ZDHHC20, ZMYND11, MAPKAPK2, RPP21, CCAR1, GMPS, MRPL30, AARSD1, QDPR, GOLGA2
Column: 13059_2014_551_MOESM10_ESM.xls-MISO103-Diff_Union3_tsv-Unnamed_4

Paper: PMC4268817
